Paper: PMC12529555
Gene lists read by software from the paper's tables and supplementary files (Rummagene). Names were converted to human gene symbols, whatever the organism studied; row order is not kept.

Column: Table2.xlsx-Table_2-Orthologous_genes
Genes (42): ABHD4, AMPH, ANLN, AOAH, CDK13, CFAP70, CLCN1, CNPY3, COL1A2, DAD1, ELMO1, EPDR1, GNMT, GPR141, KLHDC3, KLHL33, LPCAT4, MATCAP2, MEA1, METTL3, MPLKIP, NME8, NOBOX, NUTM1, NYNRIN, PARP1, PEX39, PEX6, POU6F2, PPP2R5D, PRPH2, RALA, RPL7L1, SALL2, SFRP4, SRRM2, STARD3NL, SUGCT, TBCC, TRPV5, VPS41, YAE1
